Paper: PMC8257547
Source: Rummagene, which extracts columns of genes from supplementary tables. Genes are given as human symbols even where the study used another organism, and not in the table's order.

Column: 18_2021_3865_MOESM7_ESM.xlsx-B_Editing-splicing_events-Supplementary_Table_S8_Co-occurrence_of_editing_and_splicing; 18_2021_3865_MOESM6_ESM.xlsx-C_Other_editing_events-Supplementary_Table_S7_Analysis_of_potential_editing_sites_in_human_iGluR_transcripts
Caption: Supplementary file7 (XLSX 25 KB)
Genes (5): GRIA2, GRIA3, GRIK1, GRIA4, GRIK2

Column: 18_2021_3865_MOESM2_ESM.xls-A_Individual_exons-Unnamed_1; 18_2021_3865_MOESM2_ESM.xls-B_Individual_datasets-Unnamed_1; 18_2021_3865_MOESM3_ESM.xlsx-A_All_iGluR_junctions-Supplementary_Table_S4_Human_iGluR_splice_junctions
Caption: Supplementary file2 (XLS 123 KB)
Genes (18): GRIN2C, GRIA2, GRIK2, GRIA1, GRIN2B, GRIA3, GRID1, GRIK1, GRIN3B, GRIK4, GRIN3A, GRIK3, GRID2, GRIA4, GRIN2D, GRIN2A, GRIN1, GRIK5

Column: 18_2021_3865_MOESM3_ESM.xlsx-B_Local_abundance_rel_events-Supplementary_Table_S4_Human_iGluR_splice_junctions
Caption: Supplementary file3 (XLSX 575 KB)
Genes (13): GRIA1, GRIA4, GRIK2, GRIA3, GRIK5, GRIK1, GRIN2A, GRIK4, GRID1, GRIN2C, GRIN2B, GRIN1, GRIA2

Column: 18_2021_3865_MOESM4_ESM.xls-A_Comparison_junction_counts-Supplementary_Table_S5_Analysis_of_sex-specific_splice_junction_differences
Caption: Supplementary file4 (XLS 344 KB)
Genes (17): GRIA3, GRIN2B, GRIK2, GRID1, GRIN3A, GRIN2A, GRIN2C, GRIN1, GRIA2, GRIK4, GRID2, GRIK3, GRIK5, GRIN2D, GRIK1, GRIA1, GRIA4

Column: 18_2021_3865_MOESM4_ESM.xls-B_Comparison_local_abundance-Supplementary_Table_S5_S5_Analysis_of_sex-specific_splice_junction_differences
Caption: Supplementary file4 (XLS 344 KB)
Genes (8): GRIN2B, GRIN2A, GRIA3, GRIA2, GRIN1, GRIA1, GRIK2, GRIA4

Column: 18_2021_3865_MOESM5_ESM.xlsx-B_BLAST_queries-Unnamed_1
Caption: Supplementary file5 (XLSX 55 KB)
Genes (11): GRIN2A, GRIK5, GRIN2D, GRID1, GRIN2C, GRIK2, GRIK4, GRIN1, GRIK3, GRIA4, GRIK1

Column: 18_2021_3865_MOESM6_ESM.xlsx-B_Potential_editing_sites-Supplementary_Table_S7_Analysis_of_potential_editing_sites_in_human_iGluR_transcripts
Caption: Supplementary file6 (XLSX 378 KB)
Genes (15): GRIN1, GRIN2A, GRIK1, GRIN2D, GRIA3, GRIN2C, GRIN3B, GRIN3A, GRID1, GRIA4, GRIN2B, GRIK2, GRIK4, GRIA1, GRIA2
